Source: Rummagene, which extracts columns of genes from supplementary tables. Genes are given as human symbols even where the study used another organism, and not in the table's order.

Genes (1231): AAK1 AARSD1 ABCD2 ABCF2 ABCF3 ABCG4 ABI2 ABL2 ABLIM2 ABR ABRA ABRACL ACACA ACE ACO2 ACOT12 ACOT7 ACOT8 ACSL3 ACSL6 ACTN2 ACTR1B ACTR2 ACTR3B ADAR ADARB1 ADCY3 ADCY5 ADD2 ADISSP ADK ADNP2 AFAP1 AFF3 AGAP2 AGAP3 AGFG2 AGK AGR2 AK5 AKAP5 AKAP7 ALB ALDH5A1 ALDOA ALDOC AMER1 AMPH ANAPC4 ANAPC7 ANGEL2 ANK2 ANK3 ANKH ANKMY2 ANKRD2 ANKRD29 ANKRD33B ANO1 ANO3 ANO5 ANXA6 ANXA7 AP1G2 AP1M1 AP2A1 AP2B1 AP2M1 AP2S1 AP3B2 AP3D1 AP3M2 AP3S1 APLF APTX ARF1 ARF3 ARF5 ARG1 ARHGAP44 ARHGEF4 ARHGEF9 ARL3 ARL6IP1 ARMCX1 ARMCX2 ARMCX5 ARNT2 ARPC1A ARPC5L ARPP19 ARPP21 ASAP2 ASB2 ASH2L ASNS ASPDH ASXL3 ATAD1 ATG2B ATG4B ATG9A ATL1 ATMIN ATP4A ATP5MF-PTCD1 ATP6V1A ATP6V1B1 ATP6V1B2 ATP6V1C1 ATP6V1F ATP6V1G2 ATP6V1H ATXN10 ATXN7L2 ATXN7L3 BABAM2 BAG4 BAIAP2 BAP1 BASP1 BBS7 BCAS2 BCL11B BCL2L14 BCL7A BCR BDP1 BFSP1 BHMT BICD1 BMPR2 BPHL BRF2 BRSK2 BSN BTBD10 BTBD6 BTBD8 BTBD9 BZW2 C11orf68 C12orf43 C17orf75 C1orf115 C1orf174 C1orf21 C1orf52 C20orf203 C2CD5 C7orf25 CA3 CABLES2 CABYR CACNB1 CACNB3 CADPS CALM1 CALM3 CAMK2N1 CAMKV CAMLG CAND2 CAP2 CAPNS1 CARM1 CASQ1 CBARP CBX6 CC2D1A CCAR2 CCDC106 CCDC25 CCDC34 CCDC88C CCK CCM2 CCM2L CCNB1 CCND2 CCSER1 CD247 CD99L2 CDC37 CDC6 CDCA8 CDH10 CDIP1 CDK5 CDK5R2 CDKN3 CELF2 CELF3 CELF4 CELF5 CELF6 CFAP20 CFL1 CHAC1 CHAC2 CHAF1A CHCHD4 CHD5 CHERP CHGA CHMP3 CHMP4B CIAPIN1 CIC CKAP2 CKM CKMT1A CKMT1B CLEC11A CLIP1 CLIP3 CLSPN CLSTN1 CLTB CLTC CMAS CNGB1 CNMD CNRIP1 CNTN1 COA6 COCH COG1 COLEC10 COPS3 COPS4 COPS7A COPS8 CORO1A CORO2A CORO6 COX5A CPAP CPEB3 CPLX1 CPLX2 CPNE5 CPSF1 CPSF4L CRIP2 CRMP1 CRY2 CS CSGALNACT1 CSMD1 CSMD2 CSNK1D CTIF CUL1 CUL2 CUX1 CYP24A1 DAGLB DAPK3 DBN1 DCAF11 DCAF12L2 DCAF4 DCBLD1 DCC DCLK3 DCLRE1C DCPH1 DCTN1 DCTN5 DCUN1D4 DDHD2 DDN DDRGK1 DDX19B DDX20 DDX41 DDX51 DDX53 DEAF1 DENR DGKB DGKH DHX30 DHX35 DISP3 DLG3 DLG4 DLGAP1 DMAP1 DMC1 DMD DMWD DNAJA4 DNAJB14 DNAJC11 DNAJC7 DNAJC9 DNAL4 DNM1 DNM1L DNMT3A DOC2A DOCK3 DOCK4 DPF1 DPP10 DPP6 DPYSL4 DSC1 DSCAM DUSP26 DUSP8 DUSP9 DUX4 DVL1 DYNC1H1 DYNC1I1 DYNLL1 DYNLRB1 E4F1 EAF1 ECT2 EEF1A2 EEIG2 EFCC1 EFHD2 EFR3A EFR3B EHD3 EIF3C EIF3CL EIF4E3 EIPR1 ELAVL1 ELAVL2 ELAVL3 ELAVL4 ELFN2 EMC1 EMID1 ENC1 ENDOG ENDOV ENO2 ENSA ENTPD4 EPB41L1 EPB41L3 EPB41L5 EPN1 EPOP EPX ERC2 ERI3 ERICH5 ERICH6 ERP44 ESYT2 ETNPPL ETS2 EVL EXO1 EXOC7 FABP3 FAHD1 FAM110B FAM133A FAM161B FAM171B FAM204A FAM3C FAM50B FAM9C FANCA FANCI FARP1 FARSA FARSB FAT3 FBLL1 FBXL18 FBXO33 FBXO34 FBXO44 FEN1 FERD3L FGF12 FGF14 FGF17 FGF18 FGL1 FHL1 FHL2 FHOD3 FKBP1A FKBP1B FKBP8 FKBPL FLOT2 FMN1 FOXG1 FOXP1 FREM2 FRRS1L FSD1 FSIP1 FTSJ1 FXYD2 FYRD1 FZR1 G3BP2 GALE GAS7 GBP7 GCM2 GDA GDAP1 GDI1 GEMIN7 GFRA1 GFRA2 GGA3 GGCT GGH GIT1 GLRB GLRX2 GLS GLS2 GNAL GNAS GNB1 GNB2 GNB5 GOT1 GPANK1 GPLD1 GRB2 GRHL2 GRIA2 GRIK3 GRIN1 GRIP1 GRIPAP1 GSDMB GSE1 GSK3A GSK3B GSS GUK1 HABP4 HAGH HAO2 HDAC3 HDGFL3 HDX HECW1 HERC1 HERC2 HERC6 HGF HIC2 HK1 HMGB4 HPRT1 HSPA12A HSPA13 HSPA4L HSPB3 HSPBP1 HTR5A HUNK HUWE1 HYKK IDH3B IDH3G IGF2BP3 IGHMBP2 IGSF21 IGSF3 IL1RAP IMMP2L INA ING1 INSM2 INTS11 INTS6L IP6K1 IPO5 IPPK IQSEC1 IRGQ IRS2 ISCA1 ITGB1BP1 ITPA ITPR1 JAK2 JAKMIP1 JCAD JPT1 JRK KAT14 KAT8 KATNB1 KCNAB2 KCNH7 KCTD1 KCTD17 KCTD2 KCTD4 KDM1A KDM2B KGD4 KHDRBS2 KHDRBS3 KHK KIAA0513 KIAA1191 KIAA1586 KIF17 KIF1A KIF22 KIF3A KIF3C KIF5A KIFAP3 KIN KLC1 KLC2 KLC4 KLHL18 KLHL2 KLHL29 KNG1 KPNA1 KPNA2 KPNA5 L1CAM L1TD1 L3MBTL1 LAD1 LANCL2 LARP1 LARP4B LDHA LGALS8 LIMD2 LIMK1 LIN7C LMO3 LMO7 LMTK2 LRP2BP LRRC45 LRRC47 LRRC49 LRRC7 LRRK1 LRRK2 LRSAM1 LSM11 LSM12 LTBP4 LUZP1 LYRM4 LYZL4 LZTS3 MACROD1 MACROD2 MAEA MAEL MAGEE2 MAGI3 MAP1A MAP1S MAP2K1 MAP2K2 MAP2K4 MAP3K13 MAP6 MAP7D2 MAP9 MAPK1 MAPK13 MAPK3 MAPRE3 MAPT MARF1 MARK3 MAST1 MAST3 MAST4 MAT2B MATK MATR3 MAZ MBD2 MBLAC1 MBOAT7 MCF2 MCF2L MCUR1 MDH1 MDH2 ME3 MED10 MED24 MED27 MED31 MEF2C MEN1 MEPE METTL25 MINK1 MKRN1 MLLT3 MLST8 MMAA MN1 MOAP1 MOCS2 MORN1 MPG MPND MPP1 MPP7 MPRIP MRGBP MROH1 MRPL1 MRPL15 MRPL17 MRPL2 MRPL21 MRPL28 MRPL35 MRPL4 MRPL41 MRPL44 MRPS11 MRPS17 MRPS21 MRPS24 MRPS25 MRPS30 MRPS5 MRTO4 MSH4 MSL1 MTA3 MTCL3 MTPAP MTPN MTUS2 MTX2 MYADM MYBBP1A MYH10 MYL6B MYLK4 MYO10 MYO16 MYO3A MYOM2 MYRIP MYSM1 MYT1L MZT2B NAA30 NAALAD2 NACC1 NANOS3 NAP1L2 NAP1L3 NAP1L5 NAPA NAPB NARF NAT10 NAV3 NBAS NBEA NCAM2 NCBP1 NCDN NCKIPSD NCOA7 NDC80 NDRG3 NDRG4 NDUFA8 NDUFA9 NDUFAF2 NDUFAF7 NDUFS5 NECAP1 NEDD4L NEDD8 NEFL NEFM NFKBIL1 NFS1 NFXL1 NGF NGRN NIPSNAP1 NKD2 NKRF NLGN3 NLN NME1 NME1-NME2 NMT1 NOC2L NOMO1 NOMO2 NOP56 NOS1 NOS1AP NOS2 NOVA2 NPEPPS NPM2 NPTN NQO2 NR5A2 NRAP NRGN NRIP1 NRXN1 NSF NSFL1C NSMCE3 NSMF NSUN6 NT5C1A NT5DC3 NUAK1 NUDCD1 NUDT21 NUDT4 NUMBL NUP93 OAZ1 OGFR OLA1 OPA1 OPTN ORC4 ORC6 OSBP2 OSBPL10 OSBPL3 OSBPL8 OTOF OTUB1 OTUD3 OTUD5 OXCT1 OXNAD1 OXR1 PACS1 PACSIN1 PADI4 PAFAH1B1 PANX1 PCDHA2 PCMT1 PCP4 PCSK2 PCSK9 PCYT1B PDCD5 PDE2A PDHA1 PDK1 PDK3 PDSS1 PDZD2 PDZD4 PER2 PFDN4 PFDN6 PFKM PFKP PFN2 PGAM1 PGBD5 PGM2L1 PHF14 PHKG2 PHTF2 PHYHIP PI4KA PIAS2 PIF1 PIH1D1 PIMREG PIN1 PIP4K2B PITHD1 PITPNA PITPNB PKD1 PKIA PKP1 PKP3 PLCB1 PLCG1 PLCXD2 PLD6 PLG PLK2 PMS2 PNMA3 PNMA6A PNMA8B POC1A PODXL2 POLE3 POLR2E POLR2K POSTN POU6F2 PP2D1 PPAT PPIA PPIL2 PPIL3 PPME1 PPP1R7 PPP1R9B PPP2R5B PPP2R5C PPP2R5D PPP2R5E PPP3CA PPP3CB PPP5C PPP6R1 PRC1 PRDM2 PRDX2 PREP PREPL PRICKLE2 PRIM1 PRKAR1B PRKAR2B PRKCD PRMT8 PRMT9 PRPF19 PRRC2B PRSS3 PRSS35 PSMA1 PSMA5 PSMD1 PSMD12 PSMD3 PSMD8 PSME3 PTBP3 PTER PTGES2 PTMS PTPRE PTPRN PTPRQ PTPRT PTPRU PURG PUS7 PXDNL QTRT1 R3HDM2 RAB11FIP5 RAB12 RAB15 RAB26 RAB2A RAB39B RAB3A RAB3B RAB3C RAB3GAP1 RAB6B RAD23A RAD54L RAI1 RALYL RANBP9 RANGAP1 RAP1GAP RAPH1 RASA2 RBFOX1 RBFOX2 RBFOX3 RBM11 RBM20 RBM24 RCAN2 RCN2 RCOR2 RDH13 REEP2 REPS2 REXO1 RFK RFXAP RGPD5 RGS11 RGS12 RGS6 RGS9 RIC8A RIC8B RMI2 RMP24 RNASEH1 RNASEH2C RNF113A RNF113B RNF187 RNF8 RNPS1 ROBO2 ROS1 RPL26L1 RPP14 RPP40 RRP12 RRP15 RRP7A RSBN1 RTEL1 RTF1 RTN4RL2 RUNDC3A RUSC1 S100A7 SACS SAE1 SAMTOR SARS2 SATB1 SATB2 SBSN SCAMP1 SCG3 SCN3A SDAD1 SEC16B SEPSECS SEPTIN11 SEPTIN3 SEPTIN5 SEPTIN6 SEZ6L2 SFXN1 SGTB SH2D1B SH3BGRL2 SH3GL2 SH3GLB2 SH3RF2 SH3RF3 SHC2 SHD SHOC2 SHPRH SIN3B SKIDA1 SLBP SLC16A7 SLC1A4 SLC20A1 SLC25A12 SLC25A22 SLC25A24 SLC25A25 SLC25A37 SLC25A4 SLC43A2 SLC6A15 SLC8A2 SLIT1 SLIT3 SMAP1 SMAP2 SMS SMYD1 SMYD2 SMYD5 SNAP91 SNAPC3 SNRPN SNU13 SNUPN SNX3 SNX32 SOBP SOCS5 SOWAHA SPATS2 SPEG SPIN2B SPIN3 SPMIP2 SPRED2 SPRYD3 SRF SRPK1 SRRM4 SSBP3 SSBP4 SSRP1 SSU72 STAMBPL1 STAR STAT4 STAU2 STRAP STRBP STRIP1 STRN4 STUB1 STXBP1 SUB1 SUDS3 SUGP1 SUGP2 SUMO3 SUN1 SUSD5 SUV39H1 SV2A SYCP2 SYN1 SYN2 SYN3 SYNJ1 SYT1 SYT2 SYT3 TAF11 TAF4B TAF6 TAF9 TAGLN3 TATDN2 TBC1D24 TBC1D25 TBC1D26 TBC1D30 TBCC TBL1Y TBL3 TBPL1 TBR1 TCAF1 TCAF2 TCEA2 TCEAL2 TCEAL6 TCF20 TCF25 TCP11L1 TDG TDRD5 TEF TEX15 TFAP2C TFB1M TFRC TGS1 THAP12 THEMIS THNSL1 THOC5 THOC7 THTPA TIAM2 TIGD3 TIMM50 TLE1 TLN2 TMEM237 TMEM63B TNIK TNNT2 TNP1 TOLLIP TOMM20 TOMM34 TOMM40 TOMM70 TONSL TPD52 TPI1 TPM3 TPMT TPRG1L TPRKB TPX2 TRAP1 TRAPPC12 TRIM3 TRIM55 TRIM71 TRIP13 TRMT11 TRMT6 TRO TRUB1 TSC22D2 TSPYL1 TSPYL4 TSPYL5 TTBK1 TTBK2 TTC28 TTC39A TTLL1 TTLL11 TTLL12 TUB TUBA1B TUBA3E TUBA4A TUBB2A TULP2 TUSC2 TWF2 U2AF1L4 UAP1 UBE2I UBE2L3 UBE2M UBE2N UBE2O UBE2QL1 UBE2S UBE2T UBE3A UBFD1 UBL4A UBLCP1 UBQLN2 UBR4 UCHL1 UCHL3 UCK2 UGP2 ULK1 ULK3 UNC119 UNC79 UNC80 UPP2 URGCP UROS USF1 USH2A USP17L1 USP20 USP5 UTP4 VASH2 VDAC3 VILL VPS11 VPS16 VPS36 VPS39 VWA7 WASL WBP2 WDR12 WDR13 WDR17 WDR37 WDR4 WDR46 WDR47 WDR48 WDR7 WDR76 WHR1 WIPF3 WIZ WNK3 WRNIP1 XPR1 XXYLT1 YAF2 YBX2 YJEFN3 YRDC YWHAB YWHAG YWHAH YWHAZ ZBED2 ZBTB4 ZBTB7A ZBTB8B ZC2HC1A ZC3H7B ZC3H8 ZCCHC17 ZFHX3 ZMAT2 ZMAT3 ZMAT4 ZMIZ2 ZMYND19 ZNF184 ZNF280B ZNF365 ZNF385B ZNF512B ZNF668 ZNF711 ZNHIT3 ZPR1 ZYX
Column: 41467_2026_76131_MOESM3_ESM.xlsx-CNS_RBPs-Neurons

Genes (409): A2ML1 ABAT ABCA1 ACAA1 ACAA2 ACACB ACBD5 ACBD7 ACOT13 ACOX1 ACSBG1 ADD3 ADHFE1 AEBP1 AHDC1 AHNAK AKAP1 ALDH1L1 ALDH2 ALDH6A1 ALDH7A1 AMOT ANG ANTXR2 ANXA1 APOB APOBEC3G ARHGAP42 ARL6IP4 ASB1 ASPH ASRGL1 ATAD3A ATP23 ATXN1 ATXN1L AUTS2 AXIN2 BARD1 BIRC7 BMP2K C16orf89 C19orf44 C6orf62 CADM2 CAPN2 CBL CCDC14 CCDC97 CD44 CDC14A CDH2 CDKL5 CEBPD CEP112 CHDH CHLSN CHML CIPC CKB CLEC3A CLIC5 CLPP CLU CMTR1 CNN3 CNTN5 COQ10A CPNE8 CRKL CSRP1 CTNNA2 DAG1 DALRD3 DBI DCAF12 DCAF5 DCP1B DDAH1 DDAH2 DDR2 DECR1 DENND1B DHX33 DHX57 DMPK DNAAF19 DNAJC10 DNPEP DOCK7 DPY30 DPYSL3 E2F5 EAF2 ECE1 EDEM1 EFCAB14 EHD2 EHMT2 EIF4G1 ENAH ENDOU EPM2A ERLIN2 ERMAP FAM107A FAM193B FAP FBXO2 FBXO30 FGD6 FGFR3 FKBP10 FKBP5 FMN2 FOXB1 FSD1L FUBP3 FYCO1 FYN GAREM2 GBP3 GFPT2 GID8 GLI3 GLUD1 GLUL GMEB2 GMNN GNA12 GNAI2 GNL1 GOLIM4 GPC4 GPKOW GPT2 GRK5 GSDME GTF2H4 GUCD1 HAAO HADHA HADHB HDAC1 HDDC3 HECA HEPH HIC1 HINT2 HIP1R HIPK3 HLF HMG20A HMGN1 HMGN5 HSD17B8 HSDL2 HSPB1 HSPB6 HSPB8 HTRA1 HYI IDH2 IFT38 ITPK1 ITPKB JAM2 KALRN KANK2 KAT2B KCNE4 KCTD18 KDM3A KDM3B KIF3B KLHL36 KLHL5 LAMA4 LAP3 LARS2 LDHB LGALS3 LIMS1 LIX1L LONRF1 LPCAT1 LPIN1 LRP1B LRRC59 MACF1 MAGI2 MAP4 MAPK4 MASP1 MB MEPCE MFN2 MICALL2 MLLT1 MLNR MLYCD MMD2 MSI1 MTA1 MTM1 MTMR3 MYH15 MYOM1 MYOZ1 MYOZ2 NABP2 NACC2 NCAN NCBP2 NCOA1 NCOA2 NDRG2 NECAP2 NECTIN3 NEDD4 NEK4 NIM1K NMI NOP9 NPAS3 NRCAM NTM NUDT16 NUMB NXT2 OBSL1 OSBPL11 OSGIN2 PAH PAICS PAK4 PALLD PARP3 PARVB PCDHB3 PCK1 PDLIM4 PDXK PELP1 PEX5 PGAM2 PGD PHEX PHF10 PIP4K2C PIWIL4 PLEKHO2 PLIN4 PLOD1 PLOD2 PML PMP2 POLR3GL PPP1R13L PPP1R3G PPP2CB PPP2R5A PPP4C PRDM11 PRDX6 PREX2 PRICKLE1 PRKD1 PSD2 PTAR1 PTN PTP4A3 PTPRF PTRH1 PURA PXN PYCR1 PYGM RAB11FIP2 RAB1B RAB34 RAB5C RANBP3L RASA4 RAVER2 RBM43 RBPMS RBSN RCBTB1 REPS1 RETSAT RFTN1 RGPD4 RIDA RING1 RIOX2 RNASE4 RNF19A RNF216 RNF39 RPA2 RPE65 RPS19BP1 RSRC1 RYR3 S100A1 S100A13 S100A2 SALL2 SAMD4B SAP30L SARDH SCD5 SDC4 SDCBP2 SDR39U1 SEC14L2 SELENBP1 SENP3 SERPINE2 SH2D4A SHC1 SIRPA SLC1A3 SLC2A4RG SLC35H1 SLC3A2 SLC44A2 SLC7A5 SMAD1 SMAD9 SNX18 SNX7 SOX2 SOX21 SOX5 SOX6 SOX9 SPAG16 SPATS2L SRXN1 STIM1 STK38L STOM STON2 STOX1 SUCLG2 SZRD1 TAB2 TADA3 TAF13 TAF1C TBC1D10A TBX3 TCERG1L TFIP11 THAP4 TIPARP TK2 TKT TMED10 TMEM131 TMEM43 TMOD2 TNNT1 TNPO2 TOB1 TOR1AIP1 TOX TPST2 TRAK1 TRDN TRIM25 TRIM45 TRIO TRIP6 TRPS1 TRPT1 TSR2 TSR3 TST TXN2 TYK2 UBAC1 UBQLN4 UBTD1 USF2 UTP14C WASF2 WASF3 WDR45 WDR49 WFS1 WLS WSB2 WWTR1 XPO5 YAP1 YTHDF1 ZBED1 ZFHX4 ZFP36L1 ZFYVE1 ZMAT5 ZMIZ1 ZNF385A ZNF618 ZNF689 ZNF768
Column: 41467_2026_76131_MOESM3_ESM.xlsx-CNS_RBPs-Astrocytes

Genes (509): AAAS AATF ABCE1 ABCF1 ABHD12 ABHD16A ACYP2 ADARB2 ADAT1 AGFG1 AHSA1 AIDA AIMP2 AIP AKAP3 ALCAM ALKBH2 ANAPC5 ANK1 ANKRD44 ANLN ANP32A AP3B1 APPBP2 ARHGAP19 ARHGEF10 ARMC1 ASB4 ATF4 ATG3 ATIC AURKC AZGP1 BANF1 BAX BAZ2B BIRC6 BOLA2 BRD3 BRD7 BRD9 BRIX1 BROX BTBD16 BTF3L4 C11orf65 C18orf32 C1orf198 C22orf23 C2orf76 C4BPA CAPN3 CARHSP1 CASC3 CBX3 CCDC112 CCDC174 CCDC7 CCT6B CD55 CDKL3 CENPB CEP350 CEP63 CEP85 CEP97 CFL2 CHD1L CHD4 CHORDC1 CHTOP CLCC1 CLIC4 CLIP4 CLK1 CLPX CNDP2 COMMD3 COPS2 CORO1C CORO2B CPB2 CPOX CPSF3 CRYAB CSE1L CWC15 CXXC5 DAAM2 DAZAP2 DBT DCAF17 DCTN4 DCTN6 DDI2 DDX39A DDX52 DHFR DIP2B DMTF1 DNAJC6 DNM3 DOCK1 DONSON DPF2 DPP3 DPYSL2 DUS4L DUT DYNC1I2 DYNC1LI2 EDF1 EDIL3 EEA1 EEF1E1 EIF1 EIF1AX EIF2AK1 EIF2B1 EIF2B3 EIF2S2 EIF3J ELF2 ELK4 ELMOD3 EMC2 EML1 EML2 ENOPH1 ENOX1 ERBIN ERI2 ERMP1 ESF1 ETFRF1 EXD1 EXD2 EXOSC8 EZH1 FAIM FAM120B FAM120C FAM149B1 FAM177A1 FAT4 FBF1 FBRS FBXW11 FCF1 FCHSD1 FDX1 FERMT2 FKTN FN3KRP FNTA FOXO4 FRA10AC1 FSIP2 FXR1 GAPDHS GATC GATM GCFC2 GCLC GFER GGPS1 GLIPR2 GNAI1 GNE GNL3L GPATCH11 GPBP1L1 GPN3 GPSM2 GSPT1 GTPBP8 HBP1 HBS1L HDAC2 HEATR1 HEMK2 HERC4 HIBCH HIRIP3 HMG20B HMGB1 HMGXB4 HNRNPDL HNRNPH3 HOOK3 HPF1 HSP90AA1 HTATIP2 IGBP1 IL6ST IL9 ING4 INTS7 IRF2BP2 IST1 IVNS1ABP KAT5 KATNAL1 KIAA0930 KIAA1143 KIF1C KIF2A KIF5B KIZ KRABD2 KRCC1 LACTB2 LANCL1 LAS1L LBR LENG9 LIN54 LLPH LPXN LRIG2 LRP2 LRRC58 LRRFIP2 LTN1 LZIC MAF1 MAPRE2 MARS2 MAT2A MBNL1 MBNL2 MDN1 MED14 METAP2 METTL16 MGME1 MIF4GD MIGA1 MLH3 MON2 MOSPD2 MPC1 MPHOSPH10 MRPL18 MRPL19 MRPL22 MRPL24 MRPL43 MRPL48 MRPS22 MRPS31 MRPS9 MSH6 MTA2 MTDH MTHFD2L MTIF2 MTIF3 MTMR2 MTMR6 MTRR MYCBP MYO19 MYOT NAA15 NAALADL2 NAV1 NBR1 NCOA3 NELFCD NEMF NEO1 NFE2L2 NFYB NGDN NKAP NKAPL NMRAL1 NOC3L NOL12 NOL7 NRIP2 NSMCE2 NSUN4 NUCKS1 NUDCD2 NUDT1 OGFOD1 OSTF1 OTUD6B OTUD7B PA2G4 PACSIN3 PAFAH1B2 PAIP2 PAK1IP1 PAK2 PARP1 PATZ1 PCCB PCNA PDCD10 PDE4B PDGFRL PEX1 PEX5L PGBD2 PHGDH PICK1 PIN4 PLS3 POGK POLDIP3 POLI POLK POLR2C POLR2D POLR2G POLR2I POLR2M POMT2 PPIE PPM1B PPP1R8 PPWD1 PRMT3 PROSER1 PSAT1 PSMD11 PSMD7 PTBP2 PTGES3 PTPN11 PTRH2 PWP2 PYROXD1 QKI QRSL1 RAB14 RAB21 RAB33A RAB7A RABEP1 RACGAP1 RAD21 RANBP1 RAP1GDS1 RBM17 RBM34 RBM45 RBM5 RBMXL1 RCL1 RCOR3 RECQL REEP3 RFC1 RFTN2 RGCC RHOBTB3 RICTOR RIOK3 RNF168 RPS21 RPS26 RPS27 RRP1B RRP8 RTL4 RTN4 RTTN RUFY3 RWDD1 SAAL1 SALL1 SAP30 SBDS SCAMP3 SCLY SCNM1 SCRIB SCRN1 SCRN3 SDCCAG8 SDE2 SDHAF1 SEC23B SEC62 SEL1L SEM1 SEPTIN2 SEPTIN4 SERTAD4 SET SETD7 SGO2 SHQ1 SLC25A13 SLC25A48 SLC7A6OS SLIRP SMC2 SMPD4 SMU1 SNF8 SNRNP40 SNX27 SNX9 SPART SPAST SPOCK3 SPOPL SPOUT1 SRFBP1 SRRM1 SSBP1 STAG3 STAMBP STAU1 STK39 STN1 STX7 STXBP3 STYX SVIP SWT1 TAOK1 TASOR TATDN1 TATDN3 TBC1D15 TBC1D5 TCP1 TDRD3 TDRKH TECR TFCP2 TGOLN2 THAP2 THAP5 THAP9 THG1L TIMM23B TLE4 TMA16 TMEM87A TMTC4 TRIM2 TRIR TRMT10A TRMT13 TRPC4AP TSEN15 TSEN54 TSLIG2 TSLIG3A TTC32 TUBB4A TULP4 TUT1 TWF1 TXNIP TYW3 UBB UBE2R2 UBE4A UBE4B UBXN1 UBXN4 UFL1 ULK2 UNC5C UPF3A URB2 USH1C USP13 USP16 USP32 UTP11 VKORC1 VPS4A VPS4B VPS72 WBP4 WDFY2 WDFY3 WDR44 WDR53 WDR83 XAB2 XPC XRRA1 YBEY YWHAE YWHAQ ZBTB1 ZBTB37 ZCCHC24 ZCRB1 ZFP91 ZGRF1 ZHX2 ZMAT1 ZMYM5 ZMYND11 ZNF622 ZNF738 ZNHIT6 ZW10
Column: 41467_2026_76131_MOESM3_ESM.xlsx-CNS_RBPs-Oligodendrocytes

Genes (55): ACSL5 ALAS2 ALPL ANO2 APOLD1 BAG1 CAVIN2 CBX2 CDA CDC45 CDH5 CHMP4A CKMT2 CLEC3A DOCK6 ECSCR EEF2 ERG ETS1 FGD5 FHL3 FHL5 FLI1 FOXL2 GATA2 GGT5 GIMAP4 GIMAP6 GIPC3 HSD17B4 HSPA12B ITGB1 ITPR3 LIMS2 MECOM MLKL MYH9 MYO1C NHERF2 NOP9 NOS3 PABPC4L PAPSS2 QDPR RBMS2 RIN2 SHE SLC16A1 SMTN TGFB1I1 TNIP1 TNS2 TRIM41 TWNK WNK4
Column: 41467_2026_76131_MOESM3_ESM.xlsx-CNS_RBPs-Endothelial

Genes (41): ADH1B AFF1 ALMS1 BMP1 BTN3A3 CALCOCO2 CD2 CDKN2A CPT2 CTNND1 CXCL12 DAP DCN DNAJC1 EZR FABP5 FNBP1L GBP5 GINS3 HLA-C IGLL5 ILK KANK1 LAMA2 MYOF NPEPL1 OBSCN OGN P3H1 PDLIM5 REST RILPL2 SCAMP2 SERF2 SLC7A2 SP100 SPPL2A TCEA3 TTC7A WWC2 ZFP36
Column: 41467_2026_76131_MOESM3_ESM.xlsx-CNS_RBPs-Other_Immune

Genes (129): AAR2 ADA2 ADPRH ANGEL1 APBB1IP APOBEC3C APOBEC3F ARHGDIB ARID5A ARPC1B BIN2 BLNK C1QA CAPG CAPZA1 CASP4 CD4 CD58 CDCP1 CEBPA CGAS CHEK2 CNPY3 CORO1B COTL1 CRYBB1 CSTA CTSC CYB5R3 CYBB DAB2 DEF6 DEGS1 DENND2D DOCK2 DOCK8 EML3 FAM111A FBP1 FERMT3 FGD2 FGD4 FMNL3 FYB1 GAA GRAP2 GRN HCK HCLS1 HPS3 IFI16 IKBIP IRF5 IRF8 ITGB7 KIF18B LACTB LIMD1 LST1 MAP7D3 MAPK8IP1 METTL3 MLPH MMP2 MNDA MYO1F NABP1 NIPSNAP3A NMNAT1 PALD1 PCED1B PDGFB PIK3AP1 PLCB2 PLXDC2 PPP1R18 PRAM1 PSTPIP2 PTPN1 PTPN6 PTPRC PYGL QSOX1 QTRT2 RBM47 RBMS1 RCSD1 RNASE2 RNASE6 RNASET2 RNPEP RPS9 RREB1 RUNX3 S100A11 SAMHD1 SAMSN1 SASH3 SBNO2 SCIN SERPINB1 SFMBT2 SFN SIPA1 SLC16A3 SLC25A19 SMOC1 SP140 SPPL2B SQOR SWAP70 SYK TAGAP TAL1 TEP1 TFEC TIPE2 TLN1 TLR3 TLR7 TLR8 TNFAIP2 TOR4A UCP2 VASH1 VAV1 WAS WDFY4 ZC3H12D
Column: 41467_2026_76131_MOESM3_ESM.xlsx-CNS_RBPs-Macrophage_Microglia

Genes (14): CSF1 CSF2 CSF3 CXCL12 EGF IL10 IL13 IL15 IL3 IL4 IL5 KITLG TGFB1 VEGFA
Column: 41467_2026_76131_MOESM6_ESM.xlsx-Supplementary_Figure_7h-Unnamed_0

Paper: PMC13558697 (part 2 of 2)
